Paper: PMC8639971
Source: Rummagene, which extracts columns of genes from supplementary tables. Genes are given as human symbols even where the study used another organism, and not in the table's order.

Column: 41598_2021_2783_MOESM2_ESM.xlsx-coding_variants-SYM; 41598_2021_2783_MOESM2_ESM.xlsx-coding_variants-GENEID
Caption: these genes involved in BAT functional pathways were identified in the Fuegian genomes (Dataset **S1**)  Supplementary Information 2
Genes (26): ADRA1A ADRB3 CIDEA DIO2 FTO HOXA1 HOXC4 LEPR LIPE NRF1 NRIP1 PLIN1 PLIN2 PLIN3 PLIN5 PPARG PPARGC1A PPARGC1B PRDM16 PRKAR1A PRKAR1B PRKAR2A PRKAR2B UCP1 UCP2 UCP3

Column: 41598_2021_2783_MOESM2_ESM.xlsx-non_coding_variants-SYM; 41598_2021_2783_MOESM2_ESM.xlsx-non_coding_variants-GENEID
Caption: these genes involved in BAT functional pathways were identified in the Fuegian genomes (Dataset **S1**)  Supplementary Information 2
Genes (28): ADRA1A ADRB3 CIDEA CREB1 DIO2 FTO HOXA1 HOXC4 LEP LEPR LIPE NRF1 NRIP1 PLIN1 PLIN2 PLIN3 PLIN5 PPARG PPARGC1A PPARGC1B PRDM16 PRKAR1A PRKAR1B PRKAR2A PRKAR2B UCP1 UCP2 UCP3
